Paper: PMC3654985
Gene lists read by software from the paper's tables and supplementary files (Rummagene). Names were converted to human gene symbols, whatever the organism studied; row order is not kept.

Column: 1756-9966-32-22-S1.docx-0-GENE
Caption: A total of 49 genes were confirmed by qPCR as previous protocol [**1**]  Additional file 1: Table S1Primers for qRT-PCR  Click here for file
Genes (49): ACTA2 ACTG2 ACTR2 AKT3 BCL2L2 BMP2K CCL20 CCL3 CD36 CD81 CD83 COL1A2 COL5A1 CXCL2 CXCL6 EGR2 F3 GK GPX3 HMGB4 HMGCR HSPG2 IGFN1 IL17RA IL17RE IL6 ITGA1 LPL MMD MMP1 MMP10 MMP25 MMP3 PDGFA PLTP PPARG PTPN2 SGK1 SLC27A1 SOCS3 TGFB1I1 THBS1 TIMP2 TLR2 TLR5 TNC TNF VCAM1 VEGFC

Column: 1756-9966-32-22-S5.docx-0-Gene_Symbol
Caption: encoding key molecules implicated in inflammation (e.g. IL-17RA, TLR-2), tumor invasion and metastasis (e.g. MMP2**5**)  Additional file 5: Table S5qRT–PCR validated genes in Gene Ontology analysis and pathway analysis in different phenotype cells  Click here for file
Genes (48): ACTA2 ACTG2 ACTR2 AKT3 BCL2L2 BMP2K CCL20 CCL3 CD36 CD81 CD83 COL1A2 COL5A1 CXCL2 CXCL6 EGR2 F3 GK GPX3 HMGB4 HMGCR HSPG2 IGFN1 IL17RA IL17RE IL6 ITGA1 LPL MMD MMP1 MMP10 MMP25 MMP3 PDGFA PLTP PPARG SGK1 SLC27A1 SOCS3 TGFB1I1 THBS1 TIMP2 TLR2 TLR5 TNC TNF VCAM1 VEGFC
